Gene lists read by software from the paper's tables and supplementary files (Rummagene). Names were converted to human gene symbols, whatever the organism studied; row order is not kept.

Genes (92): ADAMTSL2, FIBCD1, SCN3B, LHX1, MT3, SLC44A5, SFRP5, SEC14L5, UNC80, CHGA, JAM3, RIMBP2, DLX3, IGFBPL1, MLXIPL, STX1A, KCNMB4, INSM1, UCHL1, S100A3, RAB3B, GP2, KCNA2, NECTIN3, ABCC8, NPY1R, CST2, PACSIN1, NPY2R, NKAIN2, PROX1, UNC13A, TMEM178A, IL23A, DLX5, CLDN11, DAB1, TMEM233, PRSS36, NKD1, HAS3, OTX2, CCBE1, DDC, RUNDC3A, SIX3, TMEM158, CST4, HSPA1B, FFAR2, MYT1, DYNC1I1, NGFR, KCNK3, DLX4, NEUROD1, HAL, PEG10, KIF1A, MME, CRMP1, MPP2, WNT11, TNFRSF11B, GJB6, HEPACAM2, COL9A1, MYH7B, BEND5, SLC13A3, FRMPD1, CHGB, SEZ6L, ADAMTS14, KIF3C, CCN3, TFAP2B, CACNA2D3, HMX3, RNASE1, WIF1, DGKI, CST1, PHGR1, BAMBI, SAXO1, CAMK2B, CA6, COL9A3, CRYBA2, TBXT, AXIN2
Column: CAS-114-885-s001.xlsx-Sheet1-Table_S3_Upregulated_genes_of_Groups_A_and_B; CAS-114-885-s001.xlsx-Sheet1-Unnamed_1
Caption: were upregulated in groups A and B (samples other than group A), respectively (Table **S3**)  Table S3  Click here for additional data file

Genes (89): AGR3, FGL2, MIA, CLIP4, NTN1, CXCL9, SCGB3A1, SRGN, MMP2, CD37, COL12A1, GPR34, GABRE, PLEKHS1, TRIM31, ALOX5, CD14, LUM, MOXD1, HLA-DPA1, GPR87, C4BPA, JCHAIN, TGM2, GABRP, CXCL17, CD48, CXCL13, ISLR, FCER1G, HLA-DOA, CP, PIGR, MS4A4A, GJA1, AEBP1, C1R, DSC3, ADAM28, RGS4, MUC4, TCIM, SFRP4, SERPINB3, AQP3, SLC22A3, RARRES1, HLA-DQB2, CFI, CPA3, PTPRC, TYROBP, COL3A1, SLCO2B1, HLA-DQA1, S100A9, ANPEP, MS4A6A, MGP, CSTA, CCDC80, KLHDC7B, FCGR2B, CYTIP, KRT17, SFTA2, LCN2, C1QA, KRT6B, SERPINB4, CD69, HGD, HLA-DQB1, C3, COL6A1, TAGAP, C1S, LY6D, VSIG4, DCN, DMBT1, CLXN, MUC5AC, MUC13, LTF, IL32, RHEX, SYT8, MMP7
Column: CAS-114-885-s001.xlsx-Sheet1-Unnamed_5; CAS-114-885-s001.xlsx-Sheet1-Unnamed_6
Caption: were upregulated in groups A and B (samples other than group A), respectively (Table **S3**)  Table S3  Click here for additional data file

Genes (485): CDC27, MAGEB4, ITLN2, LYZL2, STK11, PLXNB3, AMER1, IRF2BPL, ZFP36L1, NOM1, AQP12A, ARHGAP32, MUC4, ALDH1A1, ADCY2, PSMA6, ZFP36, ABCA8, NBPF14, ACKR4, MAMDC2, MDC1, PARD3, ROBO3, RSRC2, ACTL7A, TNFRSF1B, MAN2A2, DPPA2, TLR8, PXDNL, SLFN12L, INAFM2, ACTMAP, RPAP3, KRAS, DCTN5, EPHB3, CD55, DOP1B, PCDHAC1, SNRNP200, COL12A1, FOXM1, EGFL8, PDLIM7, SAMM50, PDE2A, EXO1, IRAK1, TAF5L, GPC3, GRID1, SETMAR, HLA-B, POLE, MYH9, MCM9, STX18, SCLY, KREMEN1, KCTD13, SDK1, SH3BGRL2, PRSS12, FBXW7, BEND2, SPATA46, IFNK, DIPK2B, PINK1, TUB, CTAGE1, MYH7B, RYR1, LILRB1, SKOR2, L1CAM, GRK1, BRCA2, ITSN1, MUC19, FFAR1, CFAP57, FAT1, MPHOSPH8, ATF7, CBX3, MYH15, COL5A1, ATXN1, HNRNPA2B1, PSMD9, SECISBP2L, ALDH3B1, KIAA2012, HIPK2, MICAL3, HOXD12, U2SURP, FAM9A, PUS7, TRIP10, KDM2B, CASKIN1, ALPK2, TMEM91, GON4L, LMTK1, CAD, RP1, PRKCZ, UBTF, PDE6C, INSYN2B, CAMK2A, RGL2, XPNPEP2, CCDC6, ATP10A, MPDZ, FLNB, WDR36, DYNC2H1, GLI3, MYH7, RLIM, SLC35A2, TRMT61B, HLA-DRB5, TVP23C, NEU4, USH2A, CLCN3, NSUN2, ASCC1, EDN3, PEAK1, LTBP3, B4GALNT3, ZNF845, OLFM4, NCKAP1, FAM186B, PRM3, GOLGA6L6, SERPINE3, ZNF813, TBC1D17, SLC2A14, CRLF1, MCC, CES3, TAF15, ZNF616, FIGNL1, HECTD4, ENTREP1, TTN, PLCB3, IRS2, OR56A4, RYR2, ALKBH6, ARMCX2, NOTCH3, DDX59, ADSL, RNF214, ZSCAN5B, BIVM-ERCC5, MN1, GATA2, SMAP2, CUL7, UGP2, ZNF546, GLMN, GCLC, WNT6, PCLO, TRRAP, TNFAIP1, KRT10, ZNF433, MXRA5, MIEF1, KDM4D, APP, SOAT1, RYK, TMCC1, ZDHHC6, MLLT6, NFYA, PTPRC, UACA, VPS11, TRIM39, OBSCN, INSYN1, BPTF, SPRR2G, RTN4, AP3D1, TASOR, PAXIP1, RNF31, MLLT1, CRTAC1, MRO, DNAAF4, BHLHE40, PTK2, GRIN2A, AADACL3, ZC3H3, PLAAT4, ATL1, ALDH8A1, DOCK5, ABCB9, CUL5, OR2F2, HTR5A, HERC1, CTNND1, SNX6, POMGNT1, MXD3, SLC25A24, CAND2, CDK5RAP1, CELSR1, FAM177A1, DNAJB14, SACK1D, WDR19, PAPPA2, HSPG2, FST, EPHA8, FOXN4, PXK, TENM1, MUC17, SUPT16H, PPP1R26, FADS2, KIR2DL4, DNPEP, POTEH, ZNF414, MAP7D3, TBC1D9, TCERG1, USP34, FICD, SLC39A12, ADAR, ANKRD1, FSCB, LYPLA1, DGKH, GPR107, FMNL3, PRKAR1A, PDE1A, ASPHD1, PUS10, GPR150, EIF4A1, MGA, EWSR1, AKAP6, UBXN11, SLC25A47, APOB, PER2, SPIN4, KCNA4, SLC12A2, RNF225, GCNT2, BMX, SARS2, FAM47E, ZNF468, GOLGA6L2, DHX30, API5, VIT, MAP2K6, CEP350, PDLIM5, RDX, ZNF850, TSEN54, VCAN, INO80B, GCN1, KRTAP21-1, NLGN3, PIWIL4, PCDHB14, GNAI3, CYB561, ITGA7, LSS, RASL11B, OR2M2, SLC39A5, HRNR, MROH2B, REC8, DGKK, MRC2, ZNF383, ERCC6, ERBB4, LRRC27, SYT6, FAM229A, KTN1, DNAH12, CABP4, AHCTF1, MRPL23, DTYMK, BAHCC1, CIAO1, ATP6V0A4, OGG1, BNIPL, ANKRD44, ANP32A, TXNL4A, THSD4, GMNC, TCF4, ANKRD9, ADGRV1, SEMA3F, TEX47, KCNQ5, ZCCHC12, SLC16A10, NLRP13, EPS8, PPP2R5D, MRPS2, WIPF2, FGD1, ATOSA, MEF2C, DEFB118, MOV10L1, GZMA, MEPCE, FAM184A, RERE, OSCAR, NUMBL, TMEM158, GPR84, ERICH6, CAMTA2, ELN, PGBD4, MMS19, TXN2, ADGRA2, ACACB, CNKSR1, CCDC177, ESYT3, JAKMIP1, WDR81, NFATC1, TRAF2, HLA-C, MAMLD1, ANKHD1, KMT2A, ACSL1, CYTH2, SFXN1, PLOD1, ACACA, RRP36, LDB3, AKNAD1, FAM221B, KRTAP4-7, MAGEA8, TIGD1, ZNF761, EHBP1L1, PDZD8, ICAM5, EMD, KBTBD13, SKIDA1, ATOH7, FBXO2, DOCK9, HADHB, LINGO1, PIAS4, CILK1, DNMT1, CCDC9, ACOT11, ADGB, HIP1, FOLR2, ARPC1A, BIRC6, MTMR11, GLUL, ZNF93, ZNF592, SERPIND1, ANKRD30A, PLS1, TOB2, KLHL22, SYNE1, PKD2L2, CHD8, ZNF235, SHQ1, TMC4, ZFP30, EGFLAM, MLNR, LILRB2, NDUFA5, GGCX, RALGAPB, ARAP2, USP31, PACS2, DEPDC5, KANK4, SCAF11, SYNRG, NPIPA5, ATP9B, COX18, ARHGAP45, RUSF1, IMPDH2, SUZ12, ZNF880, CHST13, MEGF11, ENDOG, HSD11B1L, BLTP3B, ZNF569, NKAPL, SLF2, RBMS3, PLAC1, MUC5B, MYOM1, SLC44A4, TMEM198, SGK1, CNTNAP3, RNF213, CBR4, PHF21A, EIF3K, NEO1, VPS45, HSD17B7, DDX43, MBOAT2, PC, KRTAP10-11, MDM4, SEZ6, GNL1
Column: CAS-114-885-s004.xlsx-002-ListForVenn-Unnamed_2
Caption: we conducted WES of each histological type of four cases (Figure 1 and Table **S1**)  Table S1  Click here for additional data file

Paper: PMC9986059
